Paper: PMC10938543
Gene lists read by software from the paper's tables and supplementary files (Rummagene). Names were converted to human gene symbols, whatever the organism studied; row order is not kept.

Column: ldad035.nxml-Table_1-Genes
Genes (7): GBA1 LRRK2 PINK1 PRKN SNCA VPS13C VPS35
